Paper: PMC6197202
Source: Rummagene, which extracts columns of genes from supplementary tables. Genes are given as human symbols even where the study used another organism, and not in the table's order.

Column: 41419_2018_1128_MOESM1_ESM.docx-0-Gene_target
Caption: (Qiagen) using Maxima SYBR Green qPCR master mix (Thermo) with the indicated primers (Table **S1**)  Suppl. information
Genes (5): BTG2 ACTB PMAIP1 GAPDH BAX
